Gene lists read by software from the paper's tables and supplementary files (Rummagene). Names were converted to human gene symbols, whatever the organism studied; row order is not kept.

Genes (59): BLM BRCA1 BRCA2 BRIP1 CENPX CHAF1A CHEK1 DCLRE1B DNA2 EME1 EXO1 FAAP24 FANCA FANCB FANCD2 FANCE FANCG FANCI FEN1 GEN1 H2AX JUNB LIG1 MAD2L2 MCM2 MCM4 MCM5 MCM6 MCM7 MSH2 NEIL3 NUDT1 PALB2 PCNA PER1 POLA2 POLD1 POLE POLE2 POLQ PRIM1 RAD18 RAD51 RAD54L RDM1 RECQL4 RFC2 RFC3 RFC4 RFC5 RMI1 RMI2 RNASEH2A RPA3 TOPBP1 UBE2T UNG XRCC2 XRCC3
Column: mmc2.docx-0-Significant_different_DDR-related_genes_compared_with_uninvolved_tissues
Caption: Multimedia component 2

Genes (33): BLM C2 CENPX CLK2 EME1 EXO1 FAAP24 FANCA FANCD2 FANCI FEN1 H2AX HES1 JUNB LIG1 MCM2 NUDT1 PER1 PNKP POLD1 POLQ RAD51 RAD54L RAD9A RDM1 RECQL4 REV3L RMI2 RNASEH2A SEM1 SMUG1 UBE2T XRCC2
Column: mmc2.docx-0-Significant_different_DDR-related_genes_compared_with_uninvolved_tissues_1
Caption: Multimedia component 2

Genes (231): ALKBH2 ALKBH3 APEX1 APEX2 APLF APTX ATM ATR ATRIP BACH1 BIVM-ERCC5 BLM BRCA1 BRCA2 BRIP1 CCNH CCNL1 CDK7 CENPS CENPX CETN2 CHAF1A CHEK1 CHEK2 CLK2 CUL4A CUL4B DCLRE1A DCLRE1B DCLRE1C DDB1 DDB2 DMC1 DNA2 DNTT DUT ECD EME1 EME2 ENDOV ERCC1 ERCC2 ERCC3 ERCC4 ERCC5 ERCC6 ERCC8 EXO1 FAAP100 FAAP20 FAAP24 FAH FAN1 FANCA FANCB FANCC FANCD2 FANCE FANCF FANCG FANCI FANCL FANCM FEN1 GEN1 GTF2H1 GTF2H2 GTF2H2C GTF2H3 GTF2H4 GTF2H5 H2AX HAP1 HELQ HES1 HLTF HMGB1 HUS1 JUNB LIG1 LIG3 LIG4 MAD2L2 MBD4 MCM2 MCM3 MCM4 MCM5 MCM6 MCM7 MDC1 MED1 MGMT MLH1 MLH3 MMS19 MNAT1 MPG MRE11 MSH2 MSH3 MSH4 MSH5 MSH6 MUS81 MUTYH NBN NEIL1 NEIL2 NEIL3 NHEJ1 NTHL1 NUDT1 OGG1 PALB2 PARP1 PARP2 PARP3 PARP4 PCNA PER1 PMS1 PMS2 PNKP POLA1 POLA2 POLB POLD1 POLD2 POLD3 POLD4 POLE POLE2 POLE3 POLE4 POLG POLH POLI POLK POLL POLM POLN POLQ PRIM1 PRIM2 PRKDC PRPF19 RAD1 RAD17 RAD18 RAD23A RAD23B RAD50 RAD51 RAD51B RAD51C RAD51D RAD52 RAD54B RAD54L RAD9A RBBP8 RBX1 RDM1 RECQL RECQL4 RECQL5 REV1 REV3L RFC1 RFC2 RFC3 RFC4 RFC5 RIF1 RMI1 RMI2 RNASEH1 RNASEH2A RNASEH2B RNASEH2C RNF168 RNF4 RNF8 RNH1 RPA1 RPA2 RPA3 RPA4 RRM2B SEM1 SETMAR SHPRH SLX1A SLX1B SLX4 SMUG1 SPO11 SPRTN SSBP1 SYCP3 TDG TDP1 TDP2 TELO2 TOP3A TOP3B TOPBP1 TP53 TP53BP1 TREX1 TREX2 UBE2A UBE2B UBE2N UBE2T UBE2V2 UNG USP1 UVSSA WDR48 WRN XAB2 XPA XPC XRCC1 XRCC2 XRCC3 XRCC4 XRCC5 XRCC6
Column: mmc1.docx-0-All_the_candidate_DDR-related_Genes
Caption: Multimedia component 1

Paper: PMC9976330
